Paper: PMC6914674
Gene lists read by software from the paper's tables and supplementary files (Rummagene). Names were converted to human gene symbols, whatever the organism studied; row order is not kept.

Column: fcell-07-00323.nxml--Target_gene
Caption: single-step reaction, using 12.5 ng of RNA, oligonucleotides (Thermo Fisher Scientific, Inc) listed in **Table 2**  Oligonucleotides used for RT qPCR analysisHPRT1CD38CALRTERTREX1SOX2STAT3NOTCH1c-MycOCT4KLF4NANOGCOL1A1COL2A1COL9A3COL10A1SPARCCTTNGLUT1GLUT4
Genes (19): CALR, CD38, COL10A1, COL1A1, COL2A1, COL9A3, CTTN, HPRT1, KLF4, MYC, NANOG, NOTCH1, POU5F1, SLC2A1, SLC2A4, SOX2, SPARC, STAT3, TERT
